Source: Rummagene, which extracts columns of genes from supplementary tables. Genes are given as human symbols even where the study used another organism, and not in the table's order.

Genes (24): IL1B, IL6, CEBPA, TNF, TP53, STAT3, ADAM10, PLAUR, IRF1, CXCL8, ICAM1, ESR1, CCL2, KIT, VEGFA, BCR, TERT, APOE, JAK2, IFNG, MMP9, CXCL12, IDH1, CSF3
Column: 12951_2023_1980_MOESM1_ESM.docx-2-BAX
Caption: from the traditional Chinese medicine Tripterygium wilfordii. Its chemical structure is shown in Fig. **S1**  Supplementary Material 1

Genes (22): PTGS1, PTGS2, ALOX5, TGFB1, PTEN, AKT1, CSF2, MMP3, TLR2, CD40, HIF1A, ANXA5, CXCR4, BCL2, CCL11, CCR5, IL4, MYC, MMP2, CASP3, C3, CCL5
Column: 12951_2023_1980_MOESM1_ESM.docx-2-CD14
Caption: from the traditional Chinese medicine Tripterygium wilfordii. Its chemical structure is shown in Fig. **S1**  Supplementary Material 1

Genes (24): XIAP, HSPA8, GAPDH, NFE2L2, MAPK1, MDM2, IL5, FOS, CCL3, MAPK14, STAT1, KDR, JUN, LAMP2, CASP9, PARP1, TEK, NOS2, CXCL10, PIK3CG, THBS1, CDKN1A, CASP8, GDF15
Column: 12951_2023_1980_MOESM1_ESM.docx-2-IL2
Caption: from the traditional Chinese medicine Tripterygium wilfordii. Its chemical structure is shown in Fig. **S1**  Supplementary Material 1

Genes (24): SOD2, APC, CD274, TH, TNFSF10, CAV1, IL2RB, GSK3B, MAPK3, HSPA1A, CD86, MAPK8, BIRC5, BSG, HSPA4, CDKN3, EZH2, CD80, MCL1, NFKB1, TNFRSF10B, CFLAR, NR3C1, SOCS1
Column: 12951_2023_1980_MOESM1_ESM.docx-2-SP1
Caption: from the traditional Chinese medicine Tripterygium wilfordii. Its chemical structure is shown in Fig. **S1**  Supplementary Material 1

Genes (24): CXCR2, XRCC6, REST, IL37, HSPA5, CYP2E1, CCR7, PRKDC, MET, SHH, TNFSF11, ADAMTS4, MMP13, CNR2, ARNT, MMP7, RELA, XK, SOX9, CXCL2, XRCC5, XRCC1, CCR3, CCL17
Column: 12951_2023_1980_MOESM1_ESM.docx-2-PLAU
Caption: from the traditional Chinese medicine Tripterygium wilfordii. Its chemical structure is shown in Fig. **S1**  Supplementary Material 1

Paper: PMC10351172
